Paper: PMC10233475
Source: Rummagene, which extracts columns of genes from supplementary tables. Genes are given as human symbols even where the study used another organism, and not in the table's order.

Column: br-7-4-341.nxml--Unnamed_0; br-7-4-341.pdf-7-Unnamed_0
Caption: made and the conformations of LAs were clustered with the cutoff of 2 Å (**Table 5**)  Cluster results of conformations of three independent dockings for Pilsicainide, Bisphenol A and MexiletineNcC1C2C3C4C5C6C7C8C9C10
Genes (8): C2 C7 C4A C12orf57 C9 C6 C3 C5
